Paper: PMC8213537
Source: Rummagene, which extracts columns of genes from supplementary tables. Genes are given as human symbols even where the study used another organism, and not in the table's order.

Column: main.pdf-4-Unnamed_0
Genes (6): BCL2L1 BNIP3L CCR2 CXCR4 NCKAP1 TP53INP2
